Paper: PMC12880951
Gene lists read by software from the paper's tables and supplementary files (Rummagene). Names were converted to human gene symbols, whatever the organism studied; row order is not kept.

Column: OMCL-2026-6888340.nxml-Table_1-Gene
Genes (5): PNPLA2, CIDEC, SIRT1, PLIN1, PLIN5
